Paper: PMC7599917
Gene lists read by software from the paper's tables and supplementary files (Rummagene). Names were converted to human gene symbols, whatever the organism studied; row order is not kept.

Column: pharmaceutics-12-00951.nxml--Gene_Name
Caption: RT-PCR, with a final volume of 10 µL. PCR primer sequences are shown in **Table 1**  Sequences of the primers used for real-time PCR analysisVillin1ISXFABP2OccludinCDX2DPP4CYP3A4CYP2C9CYP2C19P-gpSGLT1PEPT1BCRPIntegrin α5p21Cip1HPRT
Genes (12): CDX2 SLC5A1 ABCG2 CYP3A4 DPP4 TCEAL1 FABP2 ISX CYP2C19 SLC15A1 HPRT1 CYP2C9
